Gene lists read by software from the paper's tables and supplementary files (Rummagene). Names were converted to human gene symbols, whatever the organism studied; row order is not kept.

Genes (11): DPYD DPYS PPAT SLC29A1 TK1 TYMP TYMS UCK1 UCK2 UPB1 UPP1
Column: 12885_2016_Article_2826.nxml--Gene
Caption: adjacent mucosa (n = 26; P = 0.024, P = 0.014, and P = 0.0**3**)  Differences in transcript levels in colorectal mucosa between poor and good responders to 5-FU-based chemotherapy. Transcript levels of 5-FU pathway genes were compared in mucosas of patients in the testing set divided into groups of poor responders (n = 13) and good responders (n = 13) to the first line chemotherapy regimens based on 5-FUDPYDDPYSPPATRRM2RRM1SLC29A1TK1TYMPTYMSUCK1UCK2UMPSUPB1UPP1

Paper: PMC5062913
